Paper: PMC9283986
Source: Rummagene, which extracts columns of genes from supplementary tables. Genes are given as human symbols even where the study used another organism, and not in the table's order.

Column: fnagi-14-921573.nxml--Gene_name
Caption: MAP kinases (MAPKs), inflammation, oxidative stress, tau protein phosphorylation, and genes associated with neurodegeneration (**Table 3**)  Genes associated with neurodegeneration in ADAutophagic-lysosomalLAMP1LAMP2CATSHULK1MAP1LC3AProteasomePSMB9MAP kinasesMAPK8MAPK10MAPK13Phosphorylation of tau proteinGSK3B
Genes (9): GSK3B MAP1LC3A LAMP2 ULK1 MAPK13 MAPK8 MAPK10 PSMB9 LAMP1

Column: Table_4.XLSX-Protein_profile-Unnamed_6
Caption: according to their differential expression in cells from control individuals or from FAD individuals (**Supplementary Table 4**)  Click here for additional data file
Genes (131): CFL1 VIM EEF2 CALR PDIA6 HSP90AB1 TAGLN VAT1 SAR1A LDHA PHGDH H2BC15 RPLP2 HSPA8 GSTP1 CNN2 PIP HSP90B1 PRDX6 COL6A1 CALD1 PFN1 TPI1 ANXA1 AHNAK H2AC1 NME1 H4C1 PLS3 EEF1B2 RTN4 VCP PRDX1 PGAM1 EEF1A1 CALM2 ANXA5 NPM1 BASP1 RHOC HSPA9 ANXA2 RAP1A CKAP4 CAP1 HSPB1 BANF1 P4HA1 HNRNPK PIN4 COL6A3 S100A6 WARS1 H2AJ PLIN3 PGK1 GK TUBA1B CYB5R3 RCN3 FN1 EHD2 HSPE1 ACTN1 NT5E HSP90AA1 PKM VCL HSPD1 RCN1 PDIA3 CAVIN1 MYL12A CLIC1 EIF5A DPYSL2 MYL9 TUBB LDHB CD99 UBE2N ANPEP RPSA LACRT ATP5F1A GAPDH ARPC4 YWHAZ SH3BGRL3 PSME1 COL1A2 GSN ARL4C LGALS1 UBE2C AXDND1 CTSD H2BC4 P4HB RPLP1 MYL6 EIF4H GSTO1 ENO1 PPIA FLNA LMNA MFGE8 LCN1 MARCKSL1 ANXA6 ATP5F1B COL1A1 CTSB RAP1B ASAP2 SOD2 KPNB1 MVP S100A4 CALU PTBP2 ARF4 SERPINH1 UGDH NEFM TPM2 HSPA5 MYH9 ACTB ALDOA
